Paper: PMC10047669
Source: Rummagene, which extracts columns of genes from supplementary tables. Genes are given as human symbols even where the study used another organism, and not in the table's order.

Column: cells-12-00826.nxml--Proteins_with_LLPS_Capacity
Caption: their target genes due to abnormal interactions with important players in the transcriptional machinery (**Table 2**)  Disease-associated expanded proteins interacting with transcriptional regulatorsATXN1ATXN2ATXN3CACNA1AATXN7TBP
Genes (10): AR, ATXN1, ATXN2, ATXN3, ATXN7, EWSR1, FUS, TAF15, TARDBP, TBP

Column: cells-12-00826.nxml--Protein
Genes (6): ATXN1, ATXN2, ATXN3, ATXN7, CACNA1A, TBP
